Source: Rummagene, which extracts columns of genes from supplementary tables. Genes are given as human symbols even where the study used another organism, and not in the table's order.

Genes (12): FYRD1, ZNF473, HAX1, ARIH2, DFFA, RAB5B, SKI, ZNF584, IL17RA, HIRIP3, ARID1A, CIAPIN1
Column: 41421_2025_832_MOESM1_ESM.pdf-5-Target_Gene

Genes (43): ZNF212, RNF185, WIZ, MPL, CDCP1, NOC2L, RAP1GDS1, GTF2F1, ZNF587, KRR1, PITPNM3, UST, CYP2C19, FBXL18, MARVELD2, EFNB1, VPS33A, KCNK6, RECK, ZFP69B, MXRA7, SCO1, ZNRF3, GLG1, ZNF17, SDF4, SUMF2, MPLKIP, UNC119B, POLR2J3, VWA1, UBE2F, RFT1, TMEM81, C3, PARP11, LAX1, AP1S3, NLGN2, TBC1D25, ZNF451, ABCF1, UPK3BL1
Column: 41421_2025_832_MOESM1_ESM.pdf-6-ZNF611

Genes (43): CYP4A22, TOR1AIP2, HDLBP, EPN1, XRCC3, CYP4A11, LNPK, MIGA2, PTBP2, CFL2, NACC1, GNS, GRINA, EIF4EBP3, GM2A, SERBP1, SIKE1, SP2, CRISPLD2, ZNF28, MTMR10, RIMOC1, TMEM50B, MSN, RPRD2, RUBCN, AKT3, ABHD2, KMT2D, SLC5A6, SACK1G, KLHDC3, MTHFD2, ANKHD1-EIF4EBP3, SHISA6, MCFD2, HDGF, CRTAP, DDX6, BRPF1, FNDC3B, GPX7, AEN
Column: 41421_2025_832_MOESM1_ESM.pdf-7-TUBB2A

Genes (43): IGF1, ZNF250, ACVR2B, POLR2E, PMPCA, ZBTB8A, PLAGL2, NCBP3, HOXB6, PROM2, KCNE3, PGPEP1, LITAF, TIGAR, NPAP1, FTO, MRPL58, SLC30A5, OR7D2, ATXN3, ZNF100, BCL2L13, FAM161B, RDH11, NCR3LG1, AKIRIN1, ZNF747, ZNF141, GPR82, ZNF799, NIPAL3, ZNF431, HACD2, MRPS16, AGTPBP1, TMEM41B, GGCX, S100A11, BMP3, ACTG1, NFIB, ZNF860, SPTBN2
Column: 41421_2025_832_MOESM1_ESM.pdf-8-SLC13A4

Genes (43): TNFRSF13C, AP5Z1, CEP57L1, CCDC77, NOP14, CELSR2, LLGL1, MTA1, SSPN, SCNM1, CHMP1B, TBC1D19, LRTOMT, RPL28, MACC1, PTPN3, CNNM3, WIPF2, ZDBF2, TRAF6, GEMIN4, DESI1, CNBP, C1orf174, PLCE1, TMTC1, MAK, KRT80, TMEM59, ORC6, ZNF500, TRAPPC2, TRIM65, SCAMP3, CRCP, DARS2, ABI2, ZDHHC20, OTUD7B, SLC27A1, LLPH, NKAP, SLC25A32
Column: 41421_2025_832_MOESM1_ESM.pdf-9-LIN7C

Genes (43): DUSP4, CHD4, GPS1, LNX2, SAR1B, MED28, AMBRA1, GAPVD1, ANKRD52, ATP8B2, COX6B1, JUNB, FGFR1, LYRM4, DNAJC11, ARPP19, ELL, FAT3, ANXA6, EVI5, CRY2, EPN2, FBXO45, TERF2, RETREG2, CPSF7, CCNB1, KMT2A, LDHA, SMIM19, ADIRF, ADAMTSL1, FOXK1, CBS, RAB4A, PARP2, HP1BP3, ACBD5, KIAA0513, CRTC1, HNRNPA0, HIC2, SCAND3
Column: 41421_2025_832_MOESM1_ESM.pdf-10-DENR

Genes (43): TFAP4, MSI2, P4HB, SUPT4H1, NR1H2, PLEKHM1, TUBB, PGBD4, PTPN1, NUGGC, ABCF3, MEF2D, ZMIZ2, PTPN6, PHLDA3, STK35, PDCL3, PHACTR4, PPP2R1A, CLN8, CEP97, NFIC, PLXNA1, SETDB1, NPR1, ZFP36, SCAMP4, BMPR1A, MRPL44, PIGW, PAPOLG, MAOB, NUP62, PLD3, PSAP, SLC9A7, MRO, PISD, NLE1, ACOX1, PLEKHB2, ZNF251, WBP2
Column: 41421_2025_832_MOESM1_ESM.pdf-11-LUZP1

Genes (43): ZDHHC24, MAN1C1, RNF40, ESCO2, NEURL4, PPP1R12B, LYZ, GDPGP1, RC3H1, PLEKHG3, PRPS1, FBXO48, SPTLC3, RHOF, IMP4, ZNF329, FUT1, PKNOX1, TANK, GIPC1, RBSN, GLP2R, TGS1, TGIF1, NFAT5, TAT, SLC25A16, HARBI1, HSD17B12, LAT2, HACE1, QTRT2, SNTB2, TXNL4B, OPRK1, SLC41A2, DNAL1, DYNC1LI2, TACO1, FDXACB1, MDM2, GABARAP, NUDT19
Column: 41421_2025_832_MOESM1_ESM.pdf-12-CYTH2

Genes (43): PHF8, IRF2BP2, ZNF652, CREBZF, KLHL15, ZNF181, UBXN2B, PORCN, TOR1AIP2, MSMO1, GSK3B, HAT1, EIF4A2, WNK1, SENP1, WEE1, SEC24A, NRIP3, RAB9A, MTFR1, RORA, MAPKAPK5, SYF2, PPIL4, ARAP2, SHOC2, RNF11, BTG1, SRI, LDLR, CREBRF, ARID1B, TP53INP1, PNPLA3, HBP1, ACVR2B, LCOR, CASP3, TES, MRPL35, RAB21, LNPK, ADH1B
Column: 41421_2025_832_MOESM1_ESM.pdf-13-FXYD6

Genes (43): KANSL1L, NCOA7, CD99, DUSP6, MYADM, PURA, BRI3BP, RPS16, PGGT1B, TTC33, ZNF136, DSG2, OCIAD1, GREM1, ZNF585A, VEZF1, POLA2, CSTF2, CREB1, ZNF264, ACP1, AASDHPPT, NOLC1, ABCC4, PAPOLG, RBM12B, MGAT4C, RUVBL2, SLC16A14, ZNF256, PPIL3, GPRIN3, SIPA1L2, MSH6, ALG10B, MDM2, PCTP, HMGB2, PPP1R10, E2F8, SLC35A5, FZD5, CDKN1B
Column: 41421_2025_832_MOESM1_ESM.pdf-14-NRBF2

Genes (43): ITGA3, BCL11A, SLC4A2, CACNA2D2, CIAPIN1, LY6E, PHKA1, MKNK2, ZNF800, SPAG9, U2AF2, LRRC75A, MYOM2, TM4SF1, PHF12, PIN1, REPIN1, ANAPC16, MBNL1, CNKSR2, SEMA4D, TANGO2, ZNF546, EIF5AL1, SMAD2, KLF10, MBD6, NDUFAF7, DIP2A, RUFY2, ALDH1A3, BRPF3, HNRNPU, LANCL3, SFT2D3, HNRNPUL1, AFAP1, C1orf52, OGT, SGMS1, SLC29A1, LUZP1, COPB2
Column: 41421_2025_832_MOESM1_ESM.pdf-15-USF3

Genes (43): RXRA, TNRC6B, COPZ1, KLHL38, HECTD3, HIVEP3, ZMAT5, TUBB2A, TXNDC16, CALR, WAC, ATXN7L3B, CAD, TXLNA, RNF41, MBD4, DLGAP4, MDM4, UST, MTMR12, SH3PXD2A, BAZ2A, ZFHX3, PGAM4, KMT2D, NID1, SREBF2, PTPRF, UBB, SPRED1, FXR2, BCL3, NDRG3, ELOVL5, PPP1R14A, DAZAP2, SIK1, SLC25A34, MTHFSD, ADISSP, ZC3HAV1L, ATXN7L3, CTDNEP1
Column: 41421_2025_832_MOESM1_ESM.pdf-16-MEN1

Genes (43): NACC2, TAGLN, PAX2, ERBB2, MED28, NAV1, TMCC1, AP1G1, ARHGAP18, RPL10, KRT80, SHMT1, STRN4, CC2D1B, SYTL3, BCL7A, MNT, NSD1, MRPL34, EMP1, PLXNA4, SC5D, GFER, RPL18A, SRCIN1, ZNF616, KRT8, CASZ1, BRSK2, ENG, OLFML2A, POFUT2, IER5, SKI, SYNGR1, PTGES, RALY, CAPN15, B4GALNT4, UNC119B, HS6ST3, RFWD3, RAF1
Column: 41421_2025_832_MOESM1_ESM.pdf-17-SCARF2

Genes (43): CDKN1A, CCDC106, WDR73, GPR107, JMJD4, ATP6AP1, COL18A1, DDX39B, LASP1, CYTH2, MAF, EIF2S3, HMGA1, CRIPT, EPHA2, CHD3, CD276, IP6K1, MTA1, AGAP1, IFITM3, MAFK, CDC42EP4, LUZP1, MYADM, PRKCD, FAM167B, SYK, FZD7, DNAJC6, ARL4C, AHDC1, PKD1, CALM3, CFL1, HCN2, ADIRF, ITGB3, CEBPB, FASN, CTSA, ECM1, MACROD2
Column: 41421_2025_832_MOESM1_ESM.pdf-18-WNT16

Genes (43): NDE1, CRCP, SLC25A22, ATP6V1E1, REXO1, RNF187, NR6A1, SPATA2, PGAM1, SLC12A6, GPRC5C, PTMS, KDM6B, NACC1, ZC3H7B, NAA30, NFIC, TUBB, POLR2F, POLL, TIMM50, MYH9, ZNF787, GDE1, THY1, PEA15, SBK1, EEF1A1, MFGE8, ZNF567, HOXA9, TUBA1B, PRAG1, NPTXR, ARCN1, PRKAA1, UBL5, OTUD4, MRNIP, SZRD1, IL31RA, NCS1, STIP1
Column: 41421_2025_832_MOESM1_ESM.pdf-19-MAP4

Genes (42): MSI2, SEC13, HMGB1, RPL29, ZBTB44, MXRA7, YBX3, RPS6, SMAD2, AGO2, MCTS1, PHF12, YIPF6, RAP1GAP2, RPL27, AP1G1, CEBPG, RPL26, SERBP1, KMT2C, IPO13, TCP1, MRPL36, CACNG8, RAC1, CTC1, RPL21, TMED5, ATP11C, IMMT, RPS29, MGST1, VPS37B, ZBTB4, BLTP3A, RPL32, CDKN2AIP, TMEM107, ATP11B, LBHD1, GLMP, RPL18A
Column: 41421_2025_832_MOESM1_ESM.pdf-20-CSNK1A1

Genes (43): GRPEL1, MRAS, ACTG1, ELOVL1, QKI, G6PC3, CNN3, POM121, SAT1, RPL4, KIF1A, USP10, AGAP3, MORF4L2, AGO1, SUPT6H, NXN, ISOC1, IRS4, CBS, CSNK2A1, HACD1, CDC42EP1, GRK6, RNF152, ACTN4, GTF3C5, CNOT3, SNX5, DDX39A, SMAP2, NUP98, POLR2A, NFAT5, RPL35A, BTF3, SRPK1, RPS16, DGCR8, HSPA1B, PCSK7, CD46, EIF4ENIF1
Column: 41421_2025_832_MOESM1_ESM.pdf-21-EML4

Genes (43): TMEM250, ATF7IP, NOM1, PPIL4, LAT2, KDM2B, SF3A1, MASTL, GGCX, UBE2I, PRPF38A, SRM, QSOX1, GPR161, NFE2L1, GEN1, CHST6, STK4, ZEB1, FAM120AOS, HNRNPAB, PNPT1, TNPO1, LRRC1, ZNF431, GAN, PNPLA4, GDPD5, LLGL1, RPS19, ZBTB8A, COX20, SLC31A1, VPS41, BSG, ANKRD9, TMEM33, AGO3, ADM2, CAPZB, SERF1B, CYTH2, MTA3
Column: 41421_2025_832_MOESM1_ESM.pdf-22-TNRC6A

Genes (41): ALDH2, TRPV2, TSPYL1, TTC4, RTN2, POLR3A, HSPE1-MOB4, TMEM154, APOH, SLC5A8, FPR2, USP1, CMBL, AS3MT, ZBTB43, PDE7A, ZNF430, ALDOA, USP9X, NOA1, TMCC1, MAN1A2, STK25, BORCS5, SENP6, CACNB2, GATAD1, EIF5, ATCAY, KICS2, MANEAL, ZNF517, SLCO2B1, SLC15A2, ZNF84, TRIM72, ARHGEF39, MELK, MOB4, RPS6, ITGAL
Column: 41421_2025_832_MOESM1_ESM.pdf-23-ARIH1

Genes (43): TTC31, ASB8, BCLAF3, CRK, MRPL49, LRRC27, IVD, DNAAF10, ZNF426, CHCHD5, LACTB, PAG1, ZNF584, ZNF431, JPH2, KCNMB1, SLC28A1, RNF11, OPA3, TIMM8A, CCDC69, MAP3K9, IRF1, METTL14, ZNF576, PLSCR1, RAB11FIP1, GSR, CACNG8, ZNF43, YPEL1, HOOK3, DIS3, DHTKD1, IFT38, CWF19L1, SLC1A5, NWD1, TMOD2, CHST6, PHLDA3, HIF1AN, PLEKHA2
Column: 41421_2025_832_MOESM1_ESM.pdf-24-SWSAP1

Genes (43): ZNF34, SLC35F6, TXNL1, SNX2, RTL10, CCR6, FLVCR1, NPHP1, ZNF724, CYTIP, ORAI2, TIMM50, NPHS1, GBP4, ENSA, TIRAP, TAOK1, ZNF708, AGO3, ARPC2, EMP2, CYP20A1, STOML1, KIF1C, GLTP, RNF19B, LIPG, ITIH5, MSANTD3, LIAS, NUBPL, CYB5A, SEC24D, FBXL2, DEGS1, VMAC, ABHD17B, POLM, TRIP11, DARS2, DCUN1D2, S1PR3, RBBP4
Column: 41421_2025_832_MOESM1_ESM.pdf-25-FUT2

Genes (42): ABHD15, BRAP, XPOT, P2RX7, PIGO, XIAP, DCP2, ZNF578, COX8A, WDR12, ANKRD36, ZNF347, PPP1R3B, UBN2, F2R, APOBEC3A, CCDC30, CDK4, TIMM29, RNF115, FBLIM1, ZNF786, HAS2, TLR6, POTEM, C19orf47, PDE6A, SOCS7, ZNF554, CD96, FXN, PDLIM3, HILPDA, HIP1, ZSCAN2, EFCAB11, C15orf40, ZNF519, MAN2A2, EIF2A, MRPS10, APEX2
Column: 41421_2025_832_MOESM1_ESM.pdf-26-MFSD11

Genes (43): CDKN1B, FEN1, VRK1, URM1, SNRPB2, PUM3, TGFB1, ZNF257, ACVR1B, DDHD2, POLD1, NOP56, UBE2C, TNPO3, NOTCH1, ST7L, MPPE1, MYC, E2F2, NFAT5, GNPAT, TBPL1, KHSRP, ZNF217, LRRC58, CDK4, MAPK14, HNF4A, FURIN, MLEC, GTF2E1, AURKB, MED22, CDKN2A, THOP1, DHFR, FAF1, CCNA2, DND1, TRIB3, BRCA1, METAP2, UGDH
Column: 41421_2025_832_MOESM1_ESM.pdf-27-FAM241A

Genes (43): PAF1, PRIM1, TCEA3, TAF15, VPS25, NASP, RCE1, MTF2, CYP20A1, PHOSPHO2, ATAD3A, MALSU1, AUNIP, CNDP2, ADRM1, CIRBP, NAE1, PSMD1, JADE3, S100P, AGFG1, VPS35, NARF, TOMM22, R3HDM4, CCDC59, DCAF4, MCM10, HBQ1, SLC7A2, SUMO3, TOP1, NCBP2, MIS18A, ACD, EXOSC8, SCML1, STRADB, GLYR1, ACTL6A, FKBP1B, TDRP, ARHGEF7
Column: 41421_2025_832_MOESM1_ESM.pdf-28-USP10

Genes (43): NUP54, TSPAN14, DNAJB12, UBD, PPP3R1, CTCF, KPNA6, BCL2L2, MIDN, SCML2, CARD10, KHNYN, PDPK1, PPM1F, ZNF813, FNTB, PAK4, HACD3, EIF4G3, LSM12, LAPTM4B, RRM2, SLC35B2, ZCCHC14, ZBED1, ARHGEF18, KLHL23, NRIP1, MAGI1, BLTP2, SLC52A2, MBD6, PTGFRN, PDLIM7, SESN1, ADD1, MATR3, TOMM34, RAP2C, BCL2L12, AGPAT3, ACACA, PSTPIP2
Column: 41421_2025_832_MOESM1_ESM.pdf-29-PROSER1

Genes (43): ALG5, SRRT, TNIP2, CTDSP2, ABCE1, FBXO34, MRPL40, EIF4H, ARL1, STK35, HSF2, UQCC1, IQCB1, SLC2A3, BEX1, TYW3, CWC27, EIF2S3, FAH, VHL, MRPS24, UNG, POLR2D, C8orf33, TUBGCP2, NFKBIA, SLC11A2, MED24, CDCA7, NKD1, DUS1L, MED16, ALDH5A1, RRP12, AKAP7, UBE3A, CDK1, RHOT2, GTF3C2, DCP2, CCAR1, AK3, PER2
Column: 41421_2025_832_MOESM1_ESM.pdf-30-OXSR1

Genes (43): ZNF264, TMED7, MAK16, PCGF6, STX16, LIMD1, SLC5A6, SNRPD3, TMTC4, MARCKSL1, SPIN4, RNF144A, CCDC32, GLUL, ZNF317, TMEM209, NOP14, SLC25A15, LLGL1, GGA2, SNTB1, CCL2, CHEK1, DEDD, BCL2L11, NEK6, LBR, KLHDC3, TM9SF3, CMTM4, E2F3, PRMT2IP, OARD1, ABCB10, FZD4, PLIN3, ADPGK, ADD3, COMMD9, CD34, VGLL3, AAMP, CTDSP1
Column: 41421_2025_832_MOESM1_ESM.pdf-31-NIPSNAP2

Genes (43): CCNB1, PCK2, GUCD1, ERBB3, FAM234A, THAP12, CSTF3, ANPEP, NET1, NEDD4L, PA2G4, MMS19, CHFR, TNFAIP3, LAMTOR3, DTL, PSME3, SERGEF, AK4, CCAR2, MRPL27, KCNJ14, HIC2, COPS7A, BTBD3, DHCR24, TMEM94, RALA, AP5M1, HMGB2, ZMYND19, NETO2, CSK, PLAGL2, ALG1, FOXQ1, GMFB, MRPS22, OGFR, NUBPL, RPL7L1, DSC2, CMTM3
Column: 41421_2025_832_MOESM1_ESM.pdf-32-CHD8

Genes (43): NOS3, HDAC1, FZD5, E2F1, SNX12, PIM2, BRD8, BCL7A, CCNG1, MXI1, PTPN9, SH3PXD2A, GCLM, RPS7, RPRD2, AMPD2, INSIG1, PDXK, PCNA, GFOD1, YOD1, NEMP1, DARS2, EXOSC1, XIAP, RIF1, ELP1, EEF1A1, RPS16, CORO1A, RNF2, GORASP2, UBC, ARHGAP19, PTPRF, RNF11, DEPDC1, DDX5, S100A8, MCM4, MEN1, DCAF10, RANBP1
Column: 41421_2025_832_MOESM1_ESM.pdf-33-JARID2

Genes (43): HMOX1, SETX, UBE2K, FBLIM1, TOR2A, ARHGAP39, CRTAP, AGPAT2, WNT4, IFNG, MAFB, DYRK2, PSAP, GRINA, NDST1, NCSTN, MMP14, TTLL7, FGFR3, GBA2, MT1E, JPH2, ABHD2, MAP3K9, SP1, TAOK1, CCND1, FSCN1, ASB6, EMP1, RPS6KA5, DVL3, CCDC117, PHAX, NEGR1, ZXDB, LDHB, EIF5, POLR3D, BZW1, TACC3, YRDC, UCK2
Column: 41421_2025_832_MOESM1_ESM.pdf-34-LDHA

Genes (43): TMEM33, POLA2, GPR55, NIPA1, RFTN2, ZXDA, LIMS1, LSM14A, B3GNT2, MRPS16, PRRG4, DUSP7, KLF17, GIGYF1, LEPROTL1, GABRB3, AMOTL2, IDS, POGZ, SCAMP2, NHS, ZNF783, KLHL15, SEPHS1, UGCG, CRY2, PACS2, SLC35D4, SRCIN1, AURKA, NTPCR, HNRNPA1, HDDC2, CLN8, CRISPLD2, LRIG2, NCOA5, CD3D, LY6G5B, SUMO1, ATF3, STEAP3, KIAA1210
Column: 41421_2025_832_MOESM1_ESM.pdf-35-C17orf49

Genes (43): DTD2, ZBTB3, APPL1, SORD, IFT54, ACAA2, ZNF430, ZFYVE9, XPNPEP3, CDC73, EMP2, DENND6B, IMP4, SNRPD1, RAB11FIP1, TNFRSF13B, PRR11, CRCP, ZNF621, SVIP, ULBP3, CINP, PIGR, HM13, TESMIN, SCD5, MOB1A, PRICKLE1, GPR82, APTX, GRWD1, KIF1C, AFG2A, TRAF3IP2, YTHDC1, PDE6B, ZMAT2, SMTNL2, MYH9, PAPOLA, CISD2, OSBPL10, GSDMA
Column: 41421_2025_832_MOESM1_ESM.pdf-36-SLC1A5

Genes (43): MCM9, OR7D2, PDE7A, YWHAZ, TMEM192, ATP6V1A, C1QTNF6, GRK4, ZNF581, ZMYM1, TOR1AIP2, SSR1, TXNDC16, PRPF6, STRN3, ERO1A, TAF1B, MSANTD4, OSMR, MDM4, SGTB, MED28, PAFAH1B2, SHOC2, PLEKHA2, RASSF9, PARP2, TIAL1, PGBD5, FAM241A, IKZF3, DSN1, ZNF556, TFDP2, RBM3, SPPL2A, POPDC2, SRRD, R3HDM2, IGF1, WWTR1, YME1L1, ZNF8
Column: 41421_2025_832_MOESM1_ESM.pdf-37-PEAK3

Genes (43): CPE, AP5B1, SLC35E2B, TSC22D2, ACP6, AAK1, XRCC2, EMC7, RBMS2, ZC3H12B, AVL9, PDE12, ARSK, EPB41, NOL9, C17orf75, SPTLC3, PTDSS2, NFX1, TLN1, MBOAT1, EHD2, GGCX, FAABTP, ZFP30, ATAD3C, DNPEP, IER5, ALDOA, CCDC122, COX20, IGSF6, FAM217B, NECAB3, ZKSCAN1, PI4K2B, HACD4, KCNK2, TWSG1, SELPLG, HINT1, ZNF566, LAX1
Column: 41421_2025_832_MOESM1_ESM.pdf-38-DNAJC10

Genes (43): THEM4, FAM177A1, TBCCD1, DUSP19, BMP7, ESF1, ARL17B, HEXA, PCYOX1, DBF4, LIAS, RASGRP3, SLC19A3, TMEM216, DRAXIN, MESD, MOCS3, PHLDA3, PRR13, SAMD5, EMC2, WDR17, PDLIM5, TAB1, CSTF1, PTAFR, APOBEC3F, RABAC1, NUP43, YES1, SNAP29, GPC4, ZNF786, EIF1AD, ZBTB16, WDR55, CRIPT, XKR4, SHROOM3, ZNF623, CNNM3, WDFY2, RAD54L2
Column: 41421_2025_832_MOESM1_ESM.pdf-39-IRAK3

Genes (43): APOOL, ZSCAN22, POPDC1, RBM22, MED17, MAPKAPK5, CEP57L1, SSR3, MTHFD1L, SFT2D2, LYRM4, LONRF2, GMPS, SYNRG, ESYT2, EXOSC2, SLC16A13, SLC9A7, HOOK3, ERGIC1, DNAJC3, PTGIS, BLTP3B, SHISA2, ING1, SUGT1, NIPAL1, TMEM41B, CLSTN1, DYNLL2, NFE2L1, ELP2, WIZ, KCNK5, SS18, STX4, RBL1, BAZ2B, GMEB1, TAF8, ATP6V0E1, ZKSCAN3, REPS2
Column: 41421_2025_832_MOESM1_ESM.pdf-40-SLC33A1

Genes (43): MPIG6B, SGPL1, ZNF490, MOB3A, S1PR2, AGO3, DNA2, NUDCD2, RBBP4, AKAP5, PCDHB11, PLA2G4A, PLEKHH1, TRPM6, FANCF, VCPIP1, AEN, ZSCAN29, GTF3C6, CRX, ATP6V0A2, RBBP9, GJD3, ZNF124, ZNF70, APAF1, RNF24, SIK2, APOL2, PMPCA, POU2F3, IGF2R, GPAT4, RILPL1, DCAF7, KIF18B, FBXO36, FOSL2, PPM1D, BRMS1L, VPS8, TAF1, STIL
Column: 41421_2025_832_MOESM1_ESM.pdf-41-RPL37A

Genes (43): CDKAL1, PEX2, SRP19, TCF23, GREB1, ULK2, CPSF2, MRO, SLC1A2, ZNF708, KIF3A, GATA6, PDF, ZNF284, EMC3, PCNP, SLU7, ITGB3, ZNF107, TTC9C, INMT, GLRX2, NAV1, COL8A1, SNX1, KLLN, NDRG1, RAP2B, ZNF451, GINM1, PPTC7, MALL, CYP51A1, TRUB2, CLEC7A, RDH10, TNFSF15, HSD17B12, ANKRD9, HECTD3, ZNF260, POLR1B, ATL3
Column: 41421_2025_832_MOESM1_ESM.pdf-42-NDUFA7

Genes (43): RHOF, OSBPL2, CPT1A, ANAPC16, GATA3, PRKCA, SIT1, TRIM11, MAPK7, PCLAF, PRDX6, TMEM70, NUDT7, YPEL1, ACOX1, QPCTL, ZDHHC20, RMDN1, ESCO1, COX6B1, CASP10, OTUD7B, GSTO2, KAZALD1, ATG4A, SLC6A4, ZNF281, SCUBE3, ZNF17, AKIP1, POLL, ALDH6A1, RBM48, ADAM17, PRKCH, EPG5, STK4, LIPG, COPS5, NCAN, ABCB9, DBR1, HUS1
Column: 41421_2025_832_MOESM1_ESM.pdf-43-MYPN

Genes (43): FLCN, CAPN15, MIMS2, PRSS8, TBC1D14, TNF, MIEF2, PDGFRB, BCAR1, MAP2K7, PKMYT1, ALOX5AP, FBXW7, BBC3, ZC3H15, WASF2, AMBRA1, S100A16, ZNF106, TNK2, CCDC69, SMYD4, KCNJ5, EREG, TOMM40, CCL4, DCP1A, ZNF516, RRAS, CCL3, TP53, LRRC58, FPR1, MT1M, SETD5, LMNB2, RAB5C, C8orf58, SLIT3, IL1B, DBNDD1, APOBEC3C, SETD7
Column: 41421_2025_832_MOESM1_ESM.pdf-44-IL18

Genes (41): TCEAL1, TGFBR2, RBL1, BNIP2, MEF2D, E2F1, RUNX1, CDKN1A, MUC17, MAP3K12, NRAS, KIT, IRF2, APP, PHF8, BAMBI, BCL2, THBS1, MYC, WEE1, TSG101, SIRPA, MAP2K3, EGLN3, RB1, CCND2, CRIM1, PPARG, E2F3, JAK1, ARHGAP12, VEGFA, PTEN, HIF1A, MAPK9, CCND1, SMAD4, PURA, BMPR2, BCL2L11, RBL2
Column: 41421_2025_832_MOESM1_ESM.pdf-45-RASSF4

Genes (43): IKZF5, KIF2C, INTS3, PLEKHM3, TBC1D15, TMEM97, AP3S2, BLTP2, SSRP1, DDX5, PCNX4, RPA2, TCEA1, NCOR2, GDI2, DTX2, ALDH18A1, RPL31, RPS10, UEVLD, PHYH, TOMM20, ATP8B2, PRKD3, RPRD1A, PSD3, RTN2, AGO1, FHL3, HMG20A, PPAN, NAXE, ZNF331, INSIG1, COX5A, METTL22, AP3D1, HAUS2, MPHOSPH8, PPP6R3, FBL, FGF7, PSMD2
Column: 41421_2025_832_MOESM1_ESM.pdf-46-GPATCH11

Genes (43): LAMTOR1, C11orf68, USP10, DLG5, ADGRE2, RBM10, MLXIP, CEP120, MAD1L1, ADGRL3, BTBD2, ABCA3, KIAA1191, CCDC88C, STAT3, TMX4, RNGTT, RPL18A, PAQR5, NUP214, RPL30, TDRD3, MAN1C1, PAIP1, L2HGDH, ZNF398, DLC1, CDT1, TUBB, PGK1, SARAF, MRS2, IL17RC, CTSA, GATA6, ORMDL3, FBXO3, XYLT2, CTR9, PTPN23, MRPL13, VEZF1, UBE2C
Column: 41421_2025_832_MOESM1_ESM.pdf-47-DPY19L4

Genes (43): PBXIP1, RPS27, STIL, MANEAL, RPL21, ATL3, AKR7A2, BACH1, ARFGEF2, LDHB, FOXJ3, POGZ, GPN2, MORF4L2, KLHL15, NETO2, UQCRC1, CCNB1, PLXNA1, NCOA3, SELENBP1, CDK19, FLNA, NAP1L1, NUP188, ARHGEF7, PPP2R1A, NUDT21, BTN3A1, WBP4, KDM4D, RFC3, PTPRS, PRRC2C, RUFY2, B4GALT2, C9orf78, SLC25A28, PHC1, ECI1, CDK16, PYGB, YBX1
Column: 41421_2025_832_MOESM1_ESM.pdf-48-AGO4

Genes (43): MAGOHB, ITGB8, CERS2, PPP1R15B, EIF4G2, DUSP2, GJA1, MAP3K5, CRY2, WAC, SMAD7, TP53INP1, MED17, KLHL20, TMEM138, RBM12B, PHLPP2, REEP3, LYPD6, RAB5B, TMBIM6, MCL1, ARPC2, CCDC47, ZNF598, ACVR1B, EGR2, TPRG1L, WDR37, GDF11, ZNFX1, ULK1, TNKS2, P3H4, PFKP, HEXIM1, ABL2, SHOC2, ZBTB18, GPR137B, LIMK1, SKI, SLC30A7
Column: 41421_2025_832_MOESM1_ESM.pdf-49-ZNF706

Genes (43): CCDC137, UNK, NABP1, USP3, SLAIN2, PARD6B, RRM2, SMAD5, GRAMD1A, PRKACB, UBXN2A, ANKH, EIF2S1, MINK1, CABLES1, FOXK2, SMOC1, SEMA4B, GID4, CMPK1, SLC5A3, ATG16L1, LDLR, ZFYVE9, UBE2Q2, KRT10, MAPRE3, U2SURP, SPOPL, B2M, RAB22A, KLF3, TANC1, CHD9, ATP6V0E1, KIAA0513, CYLD, C3orf38, FNBP1L, RAB12, NHLRC3, ABHD2, MIDN
Column: 41421_2025_832_MOESM1_ESM.pdf-50-FOXJ2

Genes (43): BRMS1L, RCCD1, PHTF2, HBP1, SMAD6, LYSMD3, SP4, DNAJB9, POLR3G, FCHO2, PIP4K2C, ZBTB33, SCAMP5, PPP1R12B, MASTL, DNM1L, ZRANB1, SOX4, TXNIP, RGMB, XIAP, C6orf120, CAPN15, GINS4, ARCN1, GNS, TIMM17A, FRMD6, ACADSB, ANKIB1, CENPQ, VPS26A, ORAI1, CCP110, TRIM8, SUSD6, GBF1, ZBTB9, PLEKHO2, GRPEL2, MICB, TXLNA, QKI
Column: 41421_2025_832_MOESM1_ESM.pdf-51-SQSTM1

Genes (43): PAFAH1B1, C2orf69, IFNAR2, PRNP, NFAT5, NSD2, POFUT1, ARHGAP35, RAPGEF4, IFNAR1, TNFAIP1, MAVS, CAMTA1, MAP3K3, ARHGEF18, TBC1D17, ASB1, MTMR3, TET3, NRBP1, TTPAL, HECA, RUNDC1, AGFG2, TNRC6B, CHAF1A, GAB1, SNTB2, KPNA2, SIK1, ANKRD12, FEZ2, TAX1BP1, OXR1, FAM117B, CASP2, ADD1, BLOC1S3, LASP1, BTN3A2, E2F5, MSMO1, FAF2
Column: 41421_2025_832_MOESM1_ESM.pdf-52-TNRC6A

Genes (43): PRRG1, F2R, SKIL, AFF1, ACSL4, PCBP2, MAK16, REST, TSKU, CHIC1, TTC9, TRIM32, DYRK2, CEP57, OCRL, ZNF264, UBFD1, SLC25A44, DPYSL2, SERF1B, PHF6, ANKRD33B, STK11IP, EIF4H, RAB10, FOXC1, SESN2, CAV1, SERF1A, ZNF805, SH3GLB1, KIAA0232, SALL3, PRRG4, ZNF532, ZBTB37, ZC3H12C, NFATC2IP, HOOK3, CREB1, SAMD8, TRAPPC10, CROT
Column: 41421_2025_832_MOESM1_ESM.pdf-53-PRPF4

Genes (43): HMBOX1, ZBTB7A, FBXO31, USP28, TP53, ATXN7L3B, VTI1A, SOCS7, PVR, UBR5, UBE2V2, WDR89, ZNF280C, ZNF770, DNMT1, KDM6B, GRK3, WDR1, REV1, NAGK, ZBTB6, YOD1, ETV1, CYBRD1, VPS13C, USP16, ZNF800, BCL2L2, ZNF597, SPRED1, USP32, ZNF12, ZBTB4, CLIP4, PRKG1, PKD1, UXS1, ZNF280B, TPM4, EPAS1, PTPDC1, RGS5, VDAC1
Column: 41421_2025_832_MOESM1_ESM.pdf-54-EIF2B2

Genes (43): SRSF2, SSH2, TWF1, STX6, TMX3, RAB30, PURB, TGOLN2, REEP5, RPL17, SCAMP2, PTPN4, TNFRSF21, RAB11FIP1, SOD2, SIKE1, PTGES3, RNF216, PEAK1, SGTB, TMEM167A, TOPORS, SLC4A7, SLC35F5, SEC16A, RFXANK, SACS, STK17B, TMEM123, TMEM67, SSX2IP, SLC16A9, SAMD9L, TADA2B, TMEM64, SLK, SEC23A, SENP1, TMEM127, RABEP1, TCF4, RAN, RBBP7
Column: 41421_2025_832_MOESM1_ESM.pdf-55-UBC

Genes (43): PGM2L1, MKRN1, PANK3, NIPA1, NCAPD2, PPP3R1, IQSEC1, N4BP1, CCSER2, ATG14, MECP2, M6PR, EFCAB14, LIMA1, LAPTM4A, NUP35, NAA50, MAP3K2, ITPKB, POLQ, NPAT, PDZD11, PIGO, KATNAL1, MXI1, PCMTD1, MAPK1, PPP1R3B, NUP98, PPP6C, MKNK2, PIP4K2A, KIF23, MAP3K14, PKMYT1, LAMC1, LPGAT1, PNPLA4, NR2C2, PLAGL2, MTF1, KLHL28, ITCH
Column: 41421_2025_832_MOESM1_ESM.pdf-56-PTGER4

Genes (43): FBXL5, EZH1, FBXO48, GOLGA1, GIGYF1, EEA1, GPAM, E2F2, DENND5B, CIT, CPOX, SACK1D, GABBR1, CMTR2, CNOT7, ETF1, GAK, DUSP18, ERAP1, CTSS, EEIG1, HYCC2, HIF1AN, HAUS8, CRTC3, FEM1C, FMNL3, GBP3, CRK, GLO1, GNAS, EIF5A2, CHURC1, IER3, DYNC1LI2, DNAJC27, CLOCK, FBXO10, FBXO21, GABPB1, FYCO1, ENTPD7, DDHD1
Column: 41421_2025_832_MOESM1_ESM.pdf-57-INPP5F

Genes (43): CD47, ATXN1, NRIP3, ARHGAP1, AAK1, TMEM245, ANKRD13C, TMEM267, ATG2B, EMC1, ARL1, ACBD5, ABCA1, A1CF, ANKFY1, SREK1IP1, BTBD7, AKTIP, VPS50, SLCO5A1, ALDH9A1, ACAP2, CEP97, PFKFB2, ATG2A, C9orf40, AP1G1, SUCO, ANKRD52, ARID4B, MIMS1, LLPH, EMSY, VCPKMT, RSRP1, ATP2B1, CEP170, CAPRIN2, SAMTOR, DORIP1, BTN3A3, PRR14L, ARAP2
Column: 41421_2025_832_MOESM1_ESM.pdf-58-CFL2

Genes (43): RPS27A, HSPA8, PXK, BZW1, CSNK1A1, KLF6, ERGIC2, GPR157, NPNT, SGPL1, ITGA2, COIL, ICMT, BMP2, SMIM13, CADM2, TRIP10, MLLT1, AKAP11, FHIP2A, BBX, POFUT3, BSCL2, ANKRD50, TFAM, SLC22A23, SGMS1, ZNF652, SLC30A1, TMEM9B, PTGFRN, CHSY1, ZNF70, ZFYVE26, ZBTB5, PITPNA, SORCS2, CNOT6L, ATAD2, NIN, ADAR, TSR1, NFIB
Column: 41421_2025_832_MOESM1_ESM.pdf-59-WNK3

Genes (43): MDM2, LZIC, HMGB1, PCLAF, NUFIP2, ZNF780A, TMEM242, CEP72, ZDHHC20, PDRG1, UGCG, HNRNPR, MYLIP, GPR155, ZNF417, CNOT4, PDGFB, BTG2, ACER2, MORC1, BMP8B, ACTR2, MFSD8, CRISPLD2, NACC2, POLR1B, MORF4L1, HMGB3, MAP7, ZNF202, KLHL36, SEMA7A, FOXQ1, TRIM37, MYO1D, ELK4, PDPK1, EFCAB11, ZNF682, LPAR2, BTF3L4, ZNF180, ZFYVE21
Column: 41421_2025_832_MOESM1_ESM.pdf-60-PTP4A1

Genes (43): PKNOX1, TMEM38A, NEK8, BTG3, ZNF514, FOXK1, EPS15L1, EXO5, COX19, YIPF4, DCTN6, MIXL1, CRCP, WSB1, CAVIN1, NR2F6, DNAJC10, DNTTIP2, TPK1, MFN1, ABHD15, ZNF93, MED18, TMEM134, QSOX1, KIF6, CYCS, ZMYM1, AGO3, CNKSR3, HYPK, KCNMB1, SOCS5, SLC28A1, XIRP2, RRAGD, SERF2, PRIM1, CLEC12B, NME6, TIPE1, MED16, FXYD5
Column: 41421_2025_832_MOESM1_ESM.pdf-61-RBM20

Genes (43): KCNJ8, FAM89A, PLRG1, CERCAM, MTPAP, SPTLC2, DIAPH2, RAP2C, ZNF681, DIS3L, ENPP5, RPS6KA5, WIPF2, TMEM200C, FHDC1, TXK, ELAVL2, HSPA4L, RORA, TMEM131L, RNASEH1, PLS1, ADAT2, PHAF1, TRAPPC2, CSDE1, FBXL7, F2RL3, FICD, ZNF107, DNAJB6, KMT5B, FMNL2, EPHA4, TBL1XR1, SLC25A46, PRKAR1A, CLIC4, RPF2, ZNF385A, YWHAZ, RLIM, KMT2B
Column: 41421_2025_832_MOESM1_ESM.pdf-62-TNFRSF10B

Genes (43): GNPTAB, LEPROT, ISOC1, LRP12, TMEM100, CCDC6, DCAF8, SESN3, KCNB1, SCD, CBX1, ITGB1, RRN3, SAMD12, RACGAP1, RPRD2, EIF4A2, CCDC71L, DNAJC28, TCF7L2, FEM1B, OTUD4, AGMAT, USP48, DSPP, FRS2, NKIRAS1, RPL17-C18orf32, COX6B1, BICD2, ARSJ, RUNX3, LRPAP1, CKAP2, POLR3A, MCC, RRAS2, ZNF354B, ZNF35, C18orf32, HMGB2, SNAP47, RHOC
Column: 41421_2025_832_MOESM1_ESM.pdf-63-WASL

Genes (43): DEGS1, ZNF7, GATAD1, MYH9, WDR73, POLM, LIAS, MFSD2A, RANGAP1, OSTM1, GTF2H2C, FEM1A, HIP1, ICA1L, CYB5A, MELK, ATAT1, BKGD, APOH, SPIB, LSM3, FAAP24, CBX5, FAXC, N4BP2L2, ZNF785, PAK6, SRCAP, C15orf40, SPCS1, BRI3BP, ELOC, ABI2, POLR3F, RMND1, PRKCB, CBX8, WDR53, TM4SF5, ESR2, RAB42, DHODH, PNRC1
Column: 41421_2025_832_MOESM1_ESM.pdf-64-PIWIL2

Genes (43): TNIP3, VPS53, HS3ST1, LRIF1, CPT1A, GTF2H3, TRAF3IP2, SLC7A11, ISCA2, DDI2, MYO1F, BHMT2, CCL5, SERINC1, DNAJB4, PTGIS, QRFPR, BCAS4, RNF115, ORAI2, DCTN5, PDHB, CD28, GTF2IRD2, GEMIN8, SLC1A5, WWC1, TLR7, ZNF426, MTRFR, CEP104, CAPZA2, RABGAP1L, FKBP14, GTF2IRD2B, MSH3, KCNK6, ZBTB25, CPS1, TMOD3, MYLK3, ZNF665, TRIOBP
Column: 41421_2025_832_MOESM1_ESM.pdf-65-OCIAD1

Genes (43): KCND3, LY6G5B, CXorf38, NUGGC, FOXRED2, RNF19B, ZNF578, C14orf119, ZMAT3, SANBR, CCDC198, ZNF446, RFK, NUDT3, SH3BP5, GNB5, STX4, KLHL27, UBOX5, RNF34, THEM4, RPL14, SLC25A33, ACOT9, TSPAN6, ANKS4B, ZNF174, GPRIN3, ZYG11A, ZNF347, MAN2B2, RBM41, PARD3, CCDC125, DNAL1, DRAXIN, SUGP1, METTL8, KLF10, SF3B3, SLC6A4, C1orf50, MYPN
Column: 41421_2025_832_MOESM1_ESM.pdf-66-IRAK4

Genes (43): MAPKAPK5, ZNF454, ACOX1, PPP2R2A, ATP1B3, GOLGA2, ENTPD4, NFKBIB, DSTYK, CCDC30, KIF26B, RFXAP, ISY1, SLC35F6, ZBED1, SYNJ2BP, RB1CC1, NTN4, PLEKHM1, HAS2, DCBLD2, CDIPT, XTBD1, KPNA6, DPP9, PMAIP1, EREG, TGFBR1, NR3C1, YTHDC1, TIMP2, MTMR9, FAHD1, PEA15, GPR183, DAPK3, PCNX2, SESN1, PTPRO, KLRD1, NBL1, ABHD18, RAB3IP
Column: 41421_2025_832_MOESM1_ESM.pdf-67-LDHD

Genes (11): SP2, SON, FAM241A, MPPE1, MRPS10, TRIM65, DCPH1, C17orf75, ZNF786, DNAAF10, LRRC58
Column: 41421_2025_832_MOESM1_ESM.pdf-68-SLC12A6

Genes (20): RPL21, EPAS1, EEF1A1, RPS27A, RPS7, RPL18A, PRKCB, CCND1, YTHDC1, DYNC1LI2, DPYSL2, RPL17, YBX1, ARPC2, RPS10, TUBB, S100A8, RPL37A, PTGES3, PNRC1
Column: 41421_2025_832_MOESM1_ESM.pdf-69-PCBP2

Genes (61): KIF1A, SLC38A4, SNTG1, TMEM178B, SIX3, HTR1F, ABCC8, SLC6A17, INS-IGF2, DSCAM, SYT16, SST, VGF, ASB9, RBP4, PCSK2, NDRG4, DGKB, ERICH3, G6PC2, CHST8, KCNJ6, CABP7, KCNC2, INS, PLPPR1, SHISAL2B, LRRTM4, HS6ST3, MAFA, DDC, RXRG, LRRTM3, RGS7BP, SCG3, LMO1, BMP5, KCNQ2, IRX2, KIF19, FSTL5, CPNE4, TRPM3, PLPPR5, INSM1, NYAP2, SPOCK3, FYB2, NKX2-2, KCNH6, TAGLN3, SLC35F4, FTCD, ARX, OTOGL, KCNMB2, PLCH2, ZNF385D, CIROZ, STMN2, RFX6
Column: 41421_2025_832_MOESM3_ESM.txt--gene

Genes (79): REG1A, PTGDS, COL12A1, CPB1, MFAP4, COL5A2, CELA2A, AMY2B, SLIT2, C11orf96, ITGBL1, KLK1, PRSS3, ANKRD62, SLIT3, MXRA8, CTRB1, CD248, CTRC, COL5A1, COL6A3, PDPN, GFPT2, CPA2, CELA3B, CPA1, SERPINI2, COL3A1, ARMC3, MT1H, GP2, FBLN1, CEL, RBPJL, SERPINE1, CPXM1, CELA3A, GNMT, LAMA2, TNXB, CUZD1, COL14A1, PTGIS, CTRB2, AMY2A, MT1G, SYCN, ROR2, PDIA2, FGL1, PNLIP, ADH1B, MMP23B, CCN1, HMCN1, CELA2B, DCN, PNLIPRP1, COL6A2, AQP8, PRSS1, SLC1A2, COL1A2, ADAMTS16, COL1A1, IGF1, GEM, REG3G, BOC, PLA2G1B, PODN, REG1B, REG3A, FGF7, OLFML3, SFRP2, CLPS, ALB, COL6A1
Column: 41421_2025_832_MOESM4_ESM.txt--gene

Paper: PMC12623818
